Gene lists read by software from the paper's tables and supplementary files (Rummagene). Names were converted to human gene symbols, whatever the organism studied; row order is not kept.

Genes (46): MME, ACADVL, RPA2, CRIM1, CTH, OXCT1, SASS6, TPO, NSMAF, MEX3B, XBP1, PLA2G15, INO80E, GGT1, MYO6, ARHGEF25, SYT12, KCNJ12, ASNS, KCNH1, GLRA3, CFAP58, TAB1, DNAJC16, GTPBP1, RNASEH2A, ASCL3, P4HTM, POFUT2, GABBR2, DKK3, NTAQ1, CFAP299, CTRL, PCSK6, COLGALT2, ACTR8, MAP3K12, SKIC2, PACSIN3, ALPL, AK8, MGAT4A, GUCY2F, RAC3, HADHA
Column: elife-78793-supp2.xlsx-RFamide-low_vs_RFamide-high-pannzer_gene_name
Caption: 1. Given the long half-life of fluorescent proteins, the Soxb2+ cells’ transcriptome we present (**Supplementary file 2**)  Differentially expressed gene lists

Genes (56): TBXT, RPF1, CACNA2D3, CX3CR1, THBS1, LMBR1L, POLR2F, UMPS, DIS3, EBNA1BP2, FPGS, ZNF277, GAMT, EYA2, TARDBP, GARNL3, SOX8, RNPC3, PWP1, ING4, TRIO, KDM1B, PIN1, UTP25, NSUN2, MRPS9, ASIC5, ATL2, PYROXD1, RAB23, CTRL, MRPS16, ATP1B2, CYB561A3, COL10A1, SLC38A12, MGAT1, USP39, TRMT1, NOP56, WDR12, TTC8, GALR2, IFT88, DRG2, FAXC, AMT, SLC25A17, SLC25A10, PRICKLE1, UGCG, REXO4, TOP2A, CASP6, FAM20B, RSPH1
Column: elife-78793-supp2.xlsx-RFamide-high_vs_RFamide_low-pannzer_gene_name
Caption: 1. Given the long half-life of fluorescent proteins, the Soxb2+ cells’ transcriptome we present (**Supplementary file 2**)  Differentially expressed gene lists

Genes (144): KCNK16, CYB5R4, PPFIA3, NCS1, ARHGEF25, UBIAD1, LANCL3, SLC16A10, KCNJ12, TUBGCP6, TCF3, PACSIN3, MAP3K20, STXBP5, CAMKMT, ATP9B, HIF3A, WIPF1, MGAT5, ARFGEF1, RFK, PDXDC1, ZCCHC8, PDCD6IP, ATAD2, DISP1, KCNB1, ABHD8, BPNT2, KIF16B, CUBN, BRWD3, RIMS1, ACTR8, GPR45, HACL1, GCLC, KIF19, HPCAL4, BRAF, IFT81, KLHL2, TPO, KCNH7, SNAPC1, ABHD4, ATP2B3, LRP6, ABCB4, NBEAL1, TFB1M, SCP2, ZIC3, TRAF3, REV3L, DNAH6, LLGL2, RAD54B, NUDT12, NLK, SURF4, PGBD4, GRIN1, PTCHD3, RECQL, KLHL18, CC2D1A, PGAP2, MME, TMEM128, ALS2, TAT, ARPP21, DCAF11, ME1, TBXT, AKTIP, ANKFY1, POMT1, GOPC, DMXL1, INO80C, CTDP1, MIB1, MCTP2, FAT4, SCYL1, DNAH8, EXD3, WDR11, DUSP10, PRCP, B3GNT4, PLCG2, DGAT2, POC1A, CLVS2, DGKG, DNAH2, PECR, TAB1, CFAP299, PCYT1A, ODAD1, APBA2, AGPS, NT5C2, KCNC4, CPD, LHX1, TNK2, MTMR3, ACSBG2, GUCY2F, MTHFR, SFPQ, PAM, CRIM1, TAF7, POLR2A, MPST, MYO6, AACS, TMEM65, UFSP2, SYT15, ESRP2, ZC3H3, TMEM117, CKAP5, TCHP, ZFYVE1, SYN1, SLC12A8, WAS, DOLK, MPDZ, TTC39C, SLC12A3, CX3CR1, CACNA1B, COPA, PRKD2, PRKCA
Column: elife-78793-supp2.xlsx-RFamide-low_vs_control-pannzer_gene_name
Caption: 1. Given the long half-life of fluorescent proteins, the Soxb2+ cells’ transcriptome we present (**Supplementary file 2**)  Differentially expressed gene lists

Genes (103): PCSK7, FAT4, GCLC, UGCG, TTC39C, ABCB4, KCNB1, SLC12A8, APBA2, CPD, GNB4, NBEAL1, CAMKMT, ZIC3, LLGL2, TMEM9B, PDXDC1, NT5C2, GPCPD1, ACSBG2, ORC5, LHX1, HTR2B, PPFIA3, PRKCA, HSPA12B, HACL1, PAM, ABHD4, KCNK16, ATL2, IFT88, CCDC148, TNK2, NLE1, NCS1, RGS1, RAD54B, TCHP, SURF4, DGKG, DDX28, PTCHD3, DCAF11, RIMS1, AACS, GPR45, SLC9A8, HPCAL4, SLC34A2, MOGAT1, SLC16A10, SCP2, RLBP1, ASL, UFSP2, PRICKLE1, SYN1, SLC7A9, CLVS2, METTL9, TRAF3, WAS, GRIN1, CCT5, KIF16B, TUBGCP6, DNAH6, RSPH1, ITFG1, KCNH7, HPSE, TBXT, RNPC3, FAXC, ESRP2, B3GNT4, ME1, CACNA1B, MGAT5, KIF19, SGSM1, ZFYVE1, DNAH8, WDR35, RFK, SLC17A9, UBIAD1, INPP5A, ABHD17B, RBM48, STXBP5, CKAP5, ARPP21, TARDBP, ABCA2, KLHL18, NUDT12, HPRT1, POC1A, CYB5R4, GALNT10, KCNC4
Column: elife-78793-supp2.xlsx-RFamide-high_vs_control-pannzer_gene_name
Caption: 1. Given the long half-life of fluorescent proteins, the Soxb2+ cells’ transcriptome we present (**Supplementary file 2**)  Differentially expressed gene lists

Genes (69): ESYT2, LRRC43, CRIM1, USP38, HELQ, ECH1, AGPS, FAT4, TMEM128, CAMKMT, ATP9B, POGK, ORC5, SPAG8, AACS, ETV4, CFAP47, SCN11A, FEZF2, KCTD3, HPCAL4, SCYL2, PSMC3, CACNA1B, RGS1, PIK3C2A, PAPPA2, CZIB, B4GALNT4, SYT15, MYO3A, DISP1, TTC24, GIN1, HACL1, VPS16, IFT56, GCLC, PARP4, ARHGEF25, DCAF11, SMDT1, SMARCB1, CUBN, PCSK7, AK9, STXBP4, CPEB3, CAPN7, POMT1, LHX1, FXR2, PGBD4, MGAT5, IFT54, CFAP299, PTCHD3, WDR35, CPD, SYN1, DNAH6, ESRP2, IFT88, GRIN1, TGS1, DPY19L3, KIF19, TMEM145, MME
Column: elife-78793-supp2.xlsx-RFamide-low_vs_Soxb2-pannzer_gene_name
Caption: 1. Given the long half-life of fluorescent proteins, the Soxb2+ cells’ transcriptome we present (**Supplementary file 2**)  Differentially expressed gene lists

Genes (74): ESYT2, PGBD4, POGK, TTC24, FOXN3, ATP9B, MYO3A, DPY19L3, CAPN7, LHX1, BRWD3, PM20D2, FXR2, PARP4, MME, ESRP2, CZIB, HPRT1, POMT1, GIN1, SLC12A8, SCN11A, PAPPA2, CA9, TRPA1, XXYLT1, CIRSR, CAMKMT, ETV4, FAT4, IFT88, STING1, GMPR, RGS1, ZSWIM2, SMARCB1, PTCHD3, PCSK7, PPP1CB, TRAF3, ITFG1, CACNA1B, USP38, IFT54, DCAF1, DNAH6, ECH1, CPEB3, B4GALNT4, AK9, SLC24A5, VPS8, SYN1, GARNL3, GRIN1, DCAF11, CPD, AACS, GCLC, TTLL5, HPCAL4, WDR35, RPTOR, B3GNT4, PAXBP1, CUBN, CLVS2, HACL1, STXBP4, KIF19, DISP1, PIK3C2A, SPAG8, ORC5
Column: elife-78793-supp2.xlsx-RFamide_high_vs_Soxb2-pannzer_gene_name
Caption: 1. Given the long half-life of fluorescent proteins, the Soxb2+ cells’ transcriptome we present (**Supplementary file 2**)  Differentially expressed gene lists

Genes (98): A1CF, BOLA1, IQGAP1, RPL24, AGBL5, USP43, UQCRB, PLS1, PPP2R2A, FBL, MYO1D, RPL11, B4GALNT4, LDLRAP1, KRIT1, CYP4V2, PNO1, TEAD1, DNAJC2, PHB2, MAGOH, RPL27A, GATA3, KRTCAP2, RPL12, SAP30BP, ADPGK, RPS15, SRSF12, RPL17, RPS7, DCPS, RPS17, RPS23, ERG, FAT1, TFDP1, LPP, PABPN1, GPC6, SPG21, UTP14A, PRSS48, GALNT2, VPS26B, RPL14, PIK3CD, HDDC3, CAP1, GABBR2, ABHD3, KHDRBS3, CSAD, UNC45A, PPIB, CPEB1, NDUFS4, DRC9, LASP1, RPS16, FICD, RPS20, UBE2B, SERF2, HSPE1, RPL31, MYO1E, CA7, RNF126, RPS10, USF2, ING4, GTPBP4, PRMT8, TBC1D14, CX3CR1, RPS24, PHF5A, PDRG1, FERMT2, ARHGDIA, JMJD4, RPL23A, ALDH6A1, RPS13, TBCD, RPS14, MAP1LC3C, RPL9, TRAF3, RPS12, DDR1, EEF1B2, SLC34A2, NOS2, METAP2, TCEA1, GALE
Column: elife-78793-supp2.xlsx-Soxb2_vs_RFamide-low-pannzer_gene_name
Caption: 1. Given the long half-life of fluorescent proteins, the Soxb2+ cells’ transcriptome we present (**Supplementary file 2**)  Differentially expressed gene lists

Genes (90): MAGOH, SAP30BP, YBX1, ADPGK, RPS24, A1CF, GPC6, LIM2, CAP1, RPL23A, CPEB1, NOS2, TRAF3, PRSS48, PHB2, LDLRAP1, BOLA1, PPIB, DDR1, RPS13, USP43, ERG, UQCRB, TCEA1, LASP1, RSRC2, METAP2, UNC45A, PLS1, CTRL, ZNFX1, ING4, ABHD3, RNASEH2C, RPA2, PDRG1, PABPN1, RPS14, RPS20, FKBP14, PRELID1, MYO1D, TXLNA, NDUFS4, PNO1, KLF5, RPS23, CHMP2A, RPS17, HSPE1, RPL12, CRIP1, KRIT1, SRSF12, TRPM2, AGBL5, KRTCAP2, TEAD1, VPS26B, HDDC3, RPS10, GALNT2, JMJD4, NSMAF, UBE2B, RPL27A, MYO1E, B4GALNT4, SOS1, PHF5A, GATA3, SERF2, RPS15, RPS16, VTA1, CSAD, RPL11, RPL17, CX3CR1, DRC9, RPL14, COLGALT2, SLC34A2, FERMT2, LPP, GABBR2, HUNK, FAT1, GALE, CYP4V2
Column: elife-78793-supp2.xlsx-Soxb2_vs_RFamide-high-pannzer_gene_name
Caption: 1. Given the long half-life of fluorescent proteins, the Soxb2+ cells’ transcriptome we present (**Supplementary file 2**)  Differentially expressed gene lists

Genes (59): BTBD1, VPS18, PAPOLG, LPP, KRTCAP2, NECAP1, NDUFS4, KIF23, FGFR1, SF1, UBE2B, CSTF3, MYO1D, CAP1, LUC7L3, NDUFS7, INSR, EDRF1, SLC34A2, HUNK, IARS1, CA7, KHDRBS3, WDR44, MSRB3, G6PC2, AGBL5, TBCD, GABBR2, RRAS2, DDR1, LIMA1, VPS26B, SIRT6, MFSD11, PRPS2, DCPS, NOS2, PIK3CD, CRIP1, RPE, GALE, WDR36, ADPGK, OSGEP, SRSF12, JMJD6, JMJD4, LASP1, GPC6, METAP2, DRC9, RNASEH2C, ERG, WDR1, GATA3, FAT1, LRRC47, EML6
Column: elife-78793-supp2.xlsx-Soxb2_vs_control-pannzer_gene_name
Caption: 1. Given the long half-life of fluorescent proteins, the Soxb2+ cells’ transcriptome we present (**Supplementary file 2**)  Differentially expressed gene lists

Paper: PMC9173746
